Paper: PMC9364317
Source: Rummagene, which extracts columns of genes from supplementary tables. Genes are given as human symbols even where the study used another organism, and not in the table's order.

Column: fimmu-13-920227.nxml--Cytokines_Chemokines
Caption: gene S: rho= -0.677, p=0.004 and IP-10 vs gene N: rho= -0.629, p=0.010 ( **Table 3**)  Correlations between plasmatic cytokines/chemokines and RT-PCR cycle threshold (CT) values in swab-positive subjectsrhoIFN-αIL-1βIL-1raIL-9IP-10MCP-1MIP-1βRANTES
Genes (5): CCL2, CCL5, CXCL10, IL1RN, IL9
